Paper: PMC9306212
Source: Rummagene, which extracts columns of genes from supplementary tables. Genes are given as human symbols even where the study used another organism, and not in the table's order.

Column: 40104_2022_Article_731.nxml--Symbol
Caption: to cDNA. Briefly, the total RNA of each sample was added to 2 μL **1**  Information of primers used in RT-qPCRSIRT1SOD1GPX1GSRCATACTB
Genes (6): ACTB, CAT, GPX1, GSR, SIRT1, SOD1
